Gene lists read by software from the paper's tables and supplementary files (Rummagene). Names were converted to human gene symbols, whatever the organism studied; row order is not kept.

Genes (777): AACS, ABCC9, ABCG1, ABLIM2, ABR, ABT1, ACHE, ACO2, ACOXL, ADAM33, ADAMTS16, ADAMTS19, ADAMTS8, ADAMTSL3, ADAP1, ADAP2, ADCY4, ADCY5, ADD2, ADGRA1, ADGRB1, ADGRB2, ADM2, ADRA1A, ADRB3, AFF3, AGAP2, AGRN, AKR1E2, ALDH1A2, ALG10, ALG10B, ALOX15, ALPG, ALX1, ALX3, ALX4, AMER2, AMN, ANKRD30BL, AP3M2, APC2, ARHGAP1, ARHGAP33, ARHGAP8, ARHGEF1, ARHGEF18, ARHGEF7, ARID3C, ARID4A, ARRDC4, ASCL2, ASGR1, ASTN2, ASXL3, ATCAY, ATF3, ATP12A, ATP1B2, ATP2C2, ATP4A, ATP6V1C2, ATP9B, AVPR1A, AVPR1B, B3GNT4, B4GALNT2, B4GALNT4, BABAM1, BAGE, BARHL1, BARX2, BCAR1, BCL11B, BEGAIN, BEND4, BHLHA9, BHLHE23, BICDL2, BIK, BMAL1, BMI1, BMP6, BMP7, BMS1, BRINP2, BSPRY, BTN1A1, BTNL9, BUD13, C11orf96, C1QL1, C1QTNF4, C20orf202, C2CD4B, C2CD4C, C5AR1, CA7, CACNA1D, CACNA1G, CACNA1I, CACNA2D2, CACNG4, CALCB, CALY, CAMSAP3, CAMTA1, CARMIL2, CARTPT, CBX4, CBX8, CCDC183, CCDC200, CCDC39, CCN2, CCNI2, CD8A, CDC23, CDC27, CDC42EP5, CDH1, CDH23, CDHR3, CDK5R2, CDO1, CDS1, CECR2, CELF4, CELF5, CELSR1, CENPC, CEP170B, CFAP276, CHDH, CHST15, CHST8, CLEC19A, CLEC2L, CLIC5, CLIC6, CLVS2, CNFN, CNIH3, CNNM1, CNOT1, CNPY1, CNPY3, CNR1, CNTFR, COCH, COL15A1, COL25A1, COL26A1, COL27A1, COL9A2, COMP, COPS9, CPAMD8, CPT1A, CPXM1, CRABP1, CRHR2, CSGALNACT1, CWH43, CXADR, CYP11A1, CYP1A1, CYP26B1, CYP27B1, CYP2S1, DBX1, DCAF11, DCC, DCHS2, DDX11, DEDD2, DEGS2, DEK, DGCR6, DLG2, DLGAP2, DLGAP3, DMBX1, DMRT1, DMRT3, DMRTA2, DNAAF9, DNAH11, DNAJC22, DOK6, DOLPP1, DPYSL5, DUOX2, DUS3L, DUSP15, EBF4, EBLN2, EFNA1, EFNA2, EFNA3, EGFLAM, EGR4, EHBP1, EIF2AK3, ELAVL2, ELAVL3, ELFN1, ELOVL7, EMB, EMILIN3, EML5, EMX1, EN2, ENPP7, EPB41, EPB41L1, EPHA3, EPHA6, EPHA8, EPHB1, EPHB3, ERBB4, ETV3, ETV5, EXOC3L2, EYA2, EYA4, F11, F2RL1, FAAH, FADS6, FAH, FAM124A, FAM181B, FAM184A, FANK1, FBN3, FBRSL1, FBXL16, FEV, FEZF2, FGF14, FGF19, FGF8, FGFR1, FGFR2, FGFR3, FGR, FLT1, FNDC1, FOXA1, FOXA2, FOXA3, FOXB1, FOXD2, FOXE1, FOXF2, FOXI3, FOXL2, FOXN4, FREM3, FRG1, FSTL4, FZD8, GAL, GALC, GALNT14, GALNT9, GAREM2, GAS2L2, GATA4, GATA5, GBGT1, GCGR, GCH1, GCNT1, GDF7, GFRA2, GFRA4, GGTA1, GJB6, GNA14, GNAL, GOT1, GPR12, GPR149, GPR160, GPR25, GPR26, GPRC5C, GREB1L, GRHL1, GRID1, GRID2, GRIN2C, GRM8, GRP, GRWD1, GSK3B, GSX2, GUCY2D, H2AC25, H3-3B, HAP1, HAPLN2, HAPLN4, HBM, HCK, HDAC9, HECW1, HES2, HES3, HEY2, HFM1, HHEX, HINT2, HLA-E, HNF1B, HOXD9, HTR1D, HTR6, IER5, IFNL2, IGDCC3, IGF2BP1, IGSF3, IKZF1, IKZF3, INSIG1, INSM1, IQSEC1, IQSEC2, IRF4, IRF8, IRS4, IRX4, ISLR2, ISM1, ISM2, ITGA8, ITGB4, ITLN2, JPH3, JPH4, KCNA1, KCNA2, KCNA3, KCNG2, KCNG3, KCNH3, KCNJ10, KCNJ4, KCNK13, KCNK4, KCNN1, KCNQ2, KCNV1, KCP, KCTD1, KIAA2013, KIF26A, KIF5C, KISS1R, KIT, KIZ, KLHL14, KLRG2, KMT2C, KPNB1, KRT19, KRT77, KRTAP2-1, LAMA1, LARGE2, LCOR, LGI3, LHX2, LHX4, LHX5, LHX6, LIMA1, LIN28A, LIN28B, LINGO1, LIPG, LMNTD2, LMO1, LMO2, LMTK3, LMX1B, LOXHD1, LPAR3, LPL, LRFN3, LRP2, LRRC71, LYPD1, MADCAM1, MAFA, MAMDC2, MAN1C1, MAPK4, MARVELD3, MATK, MCF2L, MCOLN3, MEGF8, MEIOC, MERTK, METTL24, MGAT3, MGAT4D, MGAT5B, MINAR1, MLC1, MLNR, MLXIPL, MMD2, MMP25, MMP9, MNX1, MOGAT3, MOS, MPPED1, MPPED2, MPV17L2, MRM1, MSI1, MSX1, MSX2, MTIF3, MUC12, MXD1, MYO15B, MYO1D, MYRIP, NAA11, NAT16, NBEA, NBPF15, NCMAP, NCR2, NDRG2, NDRG4, NDST3, NEFH, NEUROD2, NEUROG1, NFATC2, NHLH2, NHSL3, NICOL1, NKX1-2, NKX2-2, NKX2-3, NKX2-5, NKX6-2, NKX6-3, NLRP6, NMU, NOL4, NOTO, NOTUM, NPAS3, NPBWR1, NPFFR1, NPR1, NPTX1, NPY4R, NPY5R, NR2E1, NR2F2, NR5A1, NR6A1, NRXN2, NSG1, NSUN7, NTF3, NTN5, NTNG2, NTRK2, NXNL1, OCLN, ONECUT3, OPLAH, OR11H12, OR1F1, OR2V1, OR4C46, OTOP1, OTOP2, OTOP3, OTP, OVOL1, OVOL2, P2RX2, P4HB, PANX2, PARM1, PARN, PAX2, PAX3, PAX5, PAX6, PAX7, PAX9, PBX3, PCBP3, PCDH1, PDE3A, PDE3B, PDE9A, PDGFRA, PDX1, PDZD2, PDZRN4, PEAK3, PGGHG, PGP, PHOSPHO1, PHOX2A, PIANP, PID1, PIP4P1, PITX1, PKP3, PLA2G7, PLAG1, PLEKHG1, PLEKHG4B, PLK5, PLPPR5, PLXNA4, PMF1-BGLAP, PNMA2, POLR2I, POMC, POTEA, POU3F1, POU3F3, POU4F3, PPFIA1, PPIAL4F, PPL, PPM1E, PPP1R16B, PPP1R1B, PRAC1, PRDM12, PRDM14, PRDM6, PRDX2, PRKCG, PRKCH, PRKCZ, PRLR, PRMT8, PROM1, PRPH, PRR35, PRR36, PSD2, PSMD14, PSPC1, PTGER3, PTH1R, PTH2, PTPRS, PXMP4, PYY, QRFPR, RAET1L, RAP2B, RASGRF1, RASGRF2, RASGRP2, RASL12, RASSF2, RAX, RBM47, RBP7, RELN, RESP18, RGMA, RGS6, RGS9BP, RHBDL3, RHBG, RHCG, RIMS1, RNF157, RNF182, RNF220, RNF39, ROBO2, ROCK1, ROR2, RPGRIP1, RPP25, RPRML, RRP15, RSPO1, RSPO2, RSPO3, RTN4RL1, RTN4RL2, RUNDC3A, RXRA, SACK1B, SALL2, SATB1, SCIN, SCNN1G, SCUBE1, SELENOV, SEMA5A, SEMA5B, SENP5, SEZ6, SEZ6L, SFRP1, SGPP2, SH2D3C, SHANK2, SHC2, SHE, SHISA3, SHISA7, SHISAL1, SIX3, SKA2, SLAIN1, SLC15A1, SLC16A10, SLC17A7, SLC26A5, SLC29A2, SLC30A2, SLC30A3, SLC38A3, SLC46A3, SLC5A2, SLC5A5, SLC6A1, SLC6A20, SLC7A10, SLCO2A1, SLFN11, SMTNL2, SNAPC1, SNRPE, SNX16, SORL1, SOWAHA, SOX17, SOX18, SOX2, SOX6, SOX7, SOX9, SPAG1, SPAG6, SPIN4, SPINK2, SPMIP8, SPON1, SPRY3, SPSB1, SPTSSB, SRCIN1, SRRM3, ST14, ST6GALNAC2, ST8SIA1, STAP2, STMN2, STUM, SUSD4, SYCN, SYT15, SYT2, SYT6, SYT7, TAC1, TAFA2, TAFA4, TAL1, TBC1D10B, TBC1D16, TBC1D30, TBX21, TCF24, TCF3, TDRKH, TEDC1, TESC, TFAP2A, TGFA, THOC3, TICRR, TIGD3, TINCR, TLE2, TLX1, TLX3, TMEM132E, TMEM150C, TMEM151B, TMEM163, TMEM178B, TMEM200B, TMEM239, TMEM242, TMEM250, TMEM33, TMOD1, TMPRSS2, TNFRSF11A, TNFRSF13C, TNFRSF8, TNXB, TPBGL, TPTE, TRABD2A, TRH, TRIM17, TRIM28, TRIM40, TRIM48, TRIM67, TRIM71, TRIM9, TSPAN10, TSPEAR, TTBK1, UBALD2, UBE2QL1, UCK1, UCN, UNC45B, UNCX, USP1, VAX1, VCF2, VENTX, VGF, VIPR2, VSX1, VSX2, VWA2, VWA5B2, WBP1, WDR11, WDR86, WNT2B, WNT3, WNT3A, WNT6, WNT7B, WNT9B, ZBTB7C, ZCCHC2, ZFP64, ZFYVE28, ZIC2, ZIC3, ZIC5, ZKSCAN7, ZNF254, ZNF536, ZNF556, ZNF716, ZNF77, ZNF831, ZNF92, ZNRF4, ZXDA
Column: oncotarget-07-81715-s002.xlsx-Sheet1-Unnamed_5
Caption: in abl cell with a median of 4,672 per cell line (Table 1 and **Supplementary Table S1**)

Genes (636): ABHD12B, ABO, ABT1, ACAN, ACOXL, ACR, ADAMTS16, ADAMTS8, ADAP2, ADCY5, ADD2, ADGRB1, ADGRL3, ADGRV1, ADM2, ADRA2B, ADRB1, AFF3, ALDH1A2, ALDH2, ALG10, ALG10B, ALKAL2, ALOX15, ALOX5, ALPG, ALPP, AMER2, AMN, AMPD3, ANKRD30BL, ANKRD34B, ANKRD6, ANKRD63, ANO1, AP3M2, APC2, ARHGAP8, ARHGAP9, ARHGEF4, ARID3A, ARID4A, ASCL2, ATF3, ATG5, ATP12A, ATP1B2, ATP4A, ATP6V1C2, AVP, AVPR1A, B3GAT2, B3GNT3, B3GNT4, B3GNT7, B4GALNT2, BABAM1, BAGE, BAIAP3, BARHL1, BARX2, BAZ1B, BEGAIN, BEND4, BHLHA9, BICDL2, BIK, BMAL1, BMI1, BMP7, BMS1, BTNL9, BUD13, C11orf96, C19orf81, C1QL1, C1QL2, C1QL4, C1QTNF1, C1QTNF4, CA2, CA4, CABP1, CABP7, CACNA1G, CACNA1I, CACNA2D2, CACNA2D3, CACNB2, CACNG7, CADM3, CALY, CARMIL2, CARTPT, CBFA2T3, CBX4, CBX8, CCDC106, CCDC174, CCDC178, CCDC200, CCDC88C, CCM2L, CCNI2, CD8A, CDC27, CDC50B, CDCP1, CDH1, CDH23, CDH3, CDK5R2, CELF4, CELSR1, CENPC, CEP170B, CFAP276, CFAP74, CHDH, CHL1, CHMP6, CHODL, CHRNA1, CHRNA3, CHST8, CLEC19A, CLEC2L, CLIC5, CLIC6, CLMB, CLPSL2, CLVS2, CNGA3, CNIH3, CNKSR2, CNNM1, CNOT1, CNPY1, CNTFR, COCH, COL27A1, COL9A2, CPAMD8, CPT1A, CPXM1, CR2, CRHR1, CRHR2, CRTAC1, CRYBA2, CRYBG2, CWH43, CXCL14, CYP24A1, CYP26B1, CYP27B1, CYTH4, DCC, DDX11, DGCR6, DGKZ, DIPK1B, DLG2, DLGAP3, DLGAP4, DMBX1, DMRT1, DNER, DOC2A, DOLPP1, DPYSL4, DPYSL5, DSCAML1, DUOX2, DUS3L, DUSP15, DUSP4, E2F6, E2F8, ECHDC2, EFNA3, EGLN3, EGR3, EGR4, EHBP1, EIF5, ELAVL2, ELFN1, ELOVL7, EMB, EMILIN3, EPB41, EPHA3, EPHB3, EPO, EPOP, EPS8L1, ERG, ESR1, ESRRB, ETV3, ETV5, EVX1, EYA4, F2RL1, F7, FADS6, FAM124A, FAM162B, FAM181B, FAM184A, FAM20A, FGD5, FGF14, FGF4, FGF8, FGFR3, FGFRL1, FGR, FHDC1, FLT4, FNDC1, FOXA2, FOXA3, FOXB1, FOXB2, FOXD2, FOXE1, FOXF2, FOXH1, FOXI3, FOXL2, FOXN4, FRG1, FRMD4B, FSTL4, GABRA5, GAL, GALC, GALNT14, GALR1, GATA4, GATA5, GBX1, GCGR, GCNT1, GDA, GDF7, GFRA2, GFRA4, GJB2, GJB6, GLB1L3, GNAL, GPR25, GPRIN2, GRID1, GRIK2, GRIN2C, GRIN3A, GRM8, GSC2, GSK3B, GSX2, GUCY2D, HAP1, HAPLN2, HBM, HCK, HFM1, HLA-C, HLA-E, HLA-F, HLA-G, HNF1B, HOXB13, HOXD9, HPCA, HTR1D, HTR6, IGDCC3, IHH, IKZF3, IL17REL, INSIG1, INSM1, INSYN1, IQSEC1, IRS4, ISM2, ITGA9, ITIH5, ITPKA, JPH4, KANK4, KCNA1, KCNA2, KCNA3, KCNA6, KCNG3, KCNJ4, KCNK13, KCNK17, KCNN1, KCNQ3, KCTD8, KDF1, KIF26A, KISS1R, KL, KLHDC8A, KLRG2, KNCN, KPNB1, KRT19, KRT77, LARGE2, LCK, LCOR, LGR6, LHX2, LHX3, LHX5, LHX6, LIN28A, LIN28B, LINGO1, LMNTD2, LMO1, LMO2, LMX1B, LRFN1, LRP1B, LRP2, LRRK1, LY6H, LYPD1, MADCAM1, MAFA, MAMDC2, MAPK4, MARK1, MARVELD3, MATK, MCOLN2, MEGF11, MEGF8, MEIOC, MERTK, MGAT4A, MGAT5B, MLC1, MLNR, MLXIPL, MMD2, MMP23B, MMP25, MMP9, MOGAT3, MPV17L2, MRM1, MTIF3, MYO15B, MYO1D, MYO5B, MYRIP, NAA11, NAT16, NCMAP, NCR2, NDNF, NDRG4, NELL2, NEUROD2, NEUROG1, NGB, NICOL1, NKD2, NKX2-4, NKX2-5, NKX6-2, NMRK2, NMU, NODAL, NOTO, NOTUM, NPFFR1, NPHS1, NPR1, NPTX1, NPY1R, NR2E1, NR3C2, NR5A1, NTNG2, OLFM1, ONECUT1, ONECUT3, OPLAH, OR11H12, OR4C46, OTOP1, OTOP2, OTOP3, OVOL1, OVOL2, P2RX2, P4HB, PARN, PAX2, PAX5, PAX6, PAX7, PCDH1, PCP4L1, PCSK6, PCSK9, PDE3A, PDE8B, PDE9A, PDIK1L, PDZRN4, PEAK3, PGGHG, PGP, PHOX2A, PIANP, PID1, PITX1, PKP3, PLCG2, PLEKHG1, PLLP, PLXNA4, PMF1-BGLAP, POTEA, POU3F3, PPARG, PPIAL4F, PPL, PPP1R16B, PPP1R1B, PRAC1, PRDM14, PRDX2, PRKCH, PRKCZ, PRMT8, PROM1, PROP1, PRR18, PRR35, PRR36, PRRX2, PSD2, PSMD14, PTGER3, PTH2R, RABAC1, RAP1GAP, RASGEF1A, RASGRF1, RAX, RBP7, RESP18, RGCC, RHBDL3, RIC3, RIMS2, RNF175, RNF220, RNF39, ROBO2, ROCK1, ROR2, RPS6KA2, RRP15, RSPO1, RTL4, RTN4RL2, SALL4, SATB2, SCIN, SCNN1B, SCRIB, SCRT1, SELENOV, SEMA5A, SEMA5B, SENP5, SFRP2, SH2D3C, SHANK2, SHANK3, SHISA7, SHISA8, SIX3, SKA2, SLC10A4, SLC15A1, SLC16A10, SLC16A11, SLC18A2, SLC25A1, SLC25A4, SLC26A5, SLC30A2, SLC30A3, SLC35D3, SLC35F1, SLC52A3, SLC5A8, SLC60A1, SLC6A1, SLC6A20, SLC6A3, SLC6A4, SLC7A10, SLC7A14, SLC8A2, SLC9A3, SLCO2A1, SLIT1, SMTNL2, SNX16, SNX31, SOWAHA, SOWAHB, SOX17, SOX18, SOX2, SOX6, SOX9, SPAG6, SPIN4, SPINK2, SPMIP8, SPOCK2, SPRY3, SRRM3, ST14, STAP2, STOX2, STUM, SYT13, SYT15, SYT2, SYT7, TAB1, TAFA4, TAL1, TBC1D10B, TBC1D30, TC2N, TCF24, TDRD10, TDRKH, TEDC1, TERT, TESC, TEX46, TFR2, TIAM1, TLR2, TLR3, TLX1, TMC2, TMEM130, TMEM132E, TMEM151B, TMEM163, TMEM178B, TMEM200B, TMEM33, TMEM74B, TMPRSS2, TNFRSF11A, TNFRSF8, TOX2, TOX3, TPBG, TPBGL, TRABD2A, TRH, TRIM17, TRIM48, TRIM49B, TRIM71, TRPM2, TSPAN10, TSPEAR, TTC22, TUBB4A, UACA, UBALD2, UCK1, UCP1, UNC45B, UNCX, USP44, USP6, VAX1, VENTX, VIPR1, VIPR2, VSIG10L, VSX2, VWA2, VWA5B2, WDR86, WFDC1, WNK2, WNT1, WNT2B, WNT3, WNT6, WNT7B, WNT9B, XPNPEP1, ZAR1, ZBED4, ZBTB5, ZCCHC2, ZFP64, ZIC3, ZIC5, ZNF254, ZNF273, ZNF467, ZNF541, ZNF556, ZNF662, ZNF716, ZNF718, ZXDA, ZYG11A
Column: oncotarget-07-81715-s002.xlsx-Sheet1-Unnamed_6
Caption: in abl cell with a median of 4,672 per cell line (Table 1 and **Supplementary Table S1**)

Genes (1234): AACS, ABCB4, ABCB9, ABCC4, ABHD16B, ABO, ABRA, ABTB3, ACAN, ACAP1, ACAP3, ACHE, ACO1, ACP7, ACTL6B, ACTR3B, ACTRT2, ADAM33, ADAMTS14, ADAMTS16, ADAMTS18, ADAMTS19, ADAMTS2, ADAMTS8, ADAMTS9, ADARB2, ADCY8, ADCYAP1, ADCYAP1R1, ADGRA1, ADGRB1, ADGRB3, ADGRD1, ADGRL3, ADRA1D, ADRB3, AFF2, AGAP2, AHR, AHRR, AJAP1, ALDH1A3, ALG10, ALG10B, ALK, ALKAL1, ALKAL2, ALLC, ALPG, AMER2, AMN, AMN1, AMPH, AMZ1, ANGPTL4, ANK1, ANKRD30BL, ANKRD34B, ANKRD34C, ANKS1B, ANO1, ANO4, ANOS1, APCDD1L, AR, ARHGAP22, ARHGAP23, ARHGAP36, ARHGAP6, ARHGAP9, ARHGEF1, ARHGEF16, ARHGEF7, ARID3A, ARPP21, ARRDC4, ARX, ASB18, ASCL1, ASIC2, ASPDH, ASTN1, ASXL3, ATCAY, ATF3, ATG12, ATP1A3, ATP1B2, ATP2B3, ATP6V1E2, ATP8B3, AVP, AXL, B4GALNT2, B4GALT5, BAHCC1, BAHD1, BARHL1, BASP1, BCAT1, BCL11A, BCL11B, BDNF, BEGAIN, BHLHE22, BHLHE23, BMF, BMI1, BMP2, BMP3, BMP4, BMP6, BMPER, BMS1, BNC1, BOLL, BRINP1, BRINP3, BRSK2, BST2, BSX, BTBD17, BTNL9, BUD13, BZW1, C11orf96, C12orf42, C14orf180, C19orf25, C19orf81, C1QL1, C1QL2, C1QL3, C3orf70, C4orf51, C8orf88, C9orf50, CA10, CA12, CA2, CABP7, CACHD1, CACNA1A, CACNA1I, CACNA2D3, CACNG2, CACNG7, CACNG8, CADPS, CALCR, CALN1, CALY, CAMK2N2, CAMK4, CAMTA1, CATSPERZ, CBLN2, CBX4, CBX7, CBX8, CCBE1, CCDC106, CCDC170, CCDC177, CCDC39, CCKBR, CCND1, CCND2, CCNP, CD163L1, CD1D, CD70, CDC27, CDC37, CDH11, CDH13, CDH2, CDH22, CDH23, CDH6, CDHR1, CDK17, CDK5R2, CDK6, CDKN2A, CDX2, CEACAM21, CELF2, CELF3, CELF4, CELF5, CENPC, CEP170B, CERKL, CFAP299, CGAS, CHAT, CHD5, CHD6, CHL1, CHMP6, CHODL, CHRDL2, CHRM3, CHRM4, CHRNA3, CHRNA4, CHRNA7, CHRND, CHST9, CHSY3, CIMAP1D, CLEC12A, CLVS1, CNPY1, CNR1, CNR2, CNRIP1, CNTFR, CNTN1, CNTN4, CNTN5, CNTNAP2, COL12A1, COL15A1, COL19A1, COL1A1, COL1A2, COL24A1, COL25A1, COL4A1, COL4A2, COL5A1, COL5A3, COL6A5, COL6A6, COL9A3, COMP, COPS9, COPZ2, COX6B2, CPEB1, CPLX2, CPLX3, CPXM2, CPZ, CR1, CR2, CRABP1, CRB2, CREB5, CRHBP, CRLF1, CSMD1, CSMD3, CST6, CTDP1, CTDSP1, CTHRC1, CXCL12, CXCR4, CYP24A1, CYP26A1, CYP26B1, CYP27B1, CYP27C1, CYP2E1, CYP2S1, DAW1, DBX1, DBX2, DCAF11, DCC, DCHS1, DEDD2, DGCR6, DGKI, DGKZ, DHH, DIO3, DIPK1C, DKK2, DKK3, DLC1, DLG2, DLGAP2, DLGAP3, DLGAP4, DLK1, DLK2, DLX4, DMRT3, DNAAF3, DNAJC22, DNAJC28, DNER, DOC2B, DORIP1, DPF3, DPP6, DPYSL2, DPYSL5, DRD2, DRGX, DSCAML1, DSE, DTNA, DUOX2, DUSP26, DUSP6, DUSP9, E2F4, EBF3, EDN3, EDNRB, EEF1A1, EEF1D, EFCC1, EFNA3, EGR2, EGR4, ELAVL2, ELAVL3, ELFN1, ELMO1, ELOVL3, EMB, EMILIN2, EMILIN3, EMX2, EN1, EN2, ENDOV, ENGASE, ENPP7, EOMES, EPB41L4A, EPB41L4B, EPHA10, EPHA5, EPHA7, EPHB1, EPO, EPOP, ERBB4, ERICH3, ESPN, ESR1, ESRRB, ESRRG, ETNPPL, ETV4, EWSR1, EXOC3L2, EYA2, FAH, FAM135B, FAM163A, FAM181B, FAM184A, FAM20A, FAM43B, FAM78A, FAT3, FBN2, FBXO46, FBXW11, FEZF1, FEZF2, FGF10, FGF12, FGF14, FGF2, FGF20, FGF3, FGF4, FGF5, FGF8, FGF9, FIGN, FIGNL1, FLI1, FLRT2, FLT1, FLT3, FLT4, FMNL1, FNDC1, FOXA2, FOXA3, FOXC1, FOXD2, FOXE1, FOXF1, FOXI3, FOXN4, FOXP2, FREM3, FRMD4B, FRMPD4, FSCN1, FSTL3, FZD1, GAB3, GABBR2, GABRA1, GABRA2, GABRB2, GABRD, GABRQ, GAD2, GALC, GALNT13, GALNT17, GALNT9, GALR1, GALR2, GAS2, GATA5, GBX1, GCGR, GCNT4, GDF10, GDF7, GDNF, GFI1B, GFRA2, GFRA4, GGCX, GIP, GJA1, GJC1, GJD2, GLB1, GLB1L3, GLI4, GLIS3, GLRA3, GLRB, GLT1D1, GLYATL3, GMPPA, GNAL, GNAS, GNB4, GNG11, GPATCH2L, GPM6A, GPR101, GPR132, GPR139, GPR176, GPR26, GPR32, GPR6, GPR63, GPR83, GRIA1, GRID1, GRID2, GRID2IP, GRIK1, GRIK2, GRIK3, GRIK4, GRIN1, GRIN2B, GRIN2C, GRIN3B, GRM3, GRM7, GRM8, GRP, GSC2, GSG1L, GSX1, GSX2, GTPBP10, GXYLT1, GYPC, HAND1, HAND2, HAPLN1, HAPLN2, HAS2, HCK, HCN4, HDAC9, HECW1, HECW2, HELT, HES2, HES3, HFM1, HIPK3, HLA-DQB1, HLA-E, HMCN1, HMGA2, HMX1, HMX2, HMX3, HNF1B, HNRNPD, HOXA11, HOXA9, HOXB6, HOXB7, HOXB8, HOXB9, HPCA, HPSE2, HR, HRH1, HRK, HS3ST3A1, HS3ST3B1, HS3ST5, HS3ST6, HS6ST3, HSPA12A, HTR1B, HTR1E, HTR1F, HTR7, HTRA1, ICAM5, ICOSLG, IFITM10, IFNA2, IGDCC4, IGF2, IGF2BP1, IGF2BP3, IGFL4, IGSF10, IKZF1, IL11, IL12RB1, INPP5A, INSIG2, INSRR, IRAG2, IRF4, IRX1, ISG20, ISL1, ISM1, ITGA8, ITGAM, ITGB2, ITGBL1, ITIH5, JAM2, JARID2, JPH3, JTB, KANK3, KANK4, KCNA1, KCNA2, KCNA3, KCNA6, KCNA7, KCNAB1, KCNB2, KCNC2, KCNC3, KCND2, KCNF1, KCNG2, KCNH1, KCNH3, KCNH5, KCNH8, KCNIP4, KCNJ4, KCNJ6, KCNJ8, KCNK10, KCNK12, KCNK13, KCNK2, KCNK4, KCNK9, KCNN1, KCNN2, KCNQ5, KCNS2, KCNT1, KCNT2, KCNV1, KIF26A, KIRREL3, KISS1R, KLF14, KLHL13, KLHL14, KLHL30, KNDC1, L3MBTL4, LAIR1, LAMA1, LBX1, LGALS3BP, LGR5, LGR6, LHCGR, LHFPL3, LHX3, LHX5, LHX6, LHX8, LILRB5, LINGO2, LMO1, LMO3, LMX1B, LRFN5, LRP4, LRRC32, LRRC38, LRRC4B, LRRC7, LRRC71, LRRK2, LSM4, LTBP4, LY6H, LYPD1, MADCAM1, MAFA, MAGI2, MAP2K3, MAP3K15, MAP3K7, MAP4K1, MAP6, MAS1, MAST4, MB21D2, MCOLN3, MCTP2, MDFIC, MECOM, MEIOSIN, MEIS1, MEIS2, MEIS3, MEOX2, MFAP2, MFSD2B, MGAT3, MICALL2, MICU3, MINAR1, MKI67, MKX, MMD2, MMEL1, MMP16, MMP17, MMP2, MMP9, MN1, MOBP, MOGAT3, MORN1, MOXD1, MPPED2, MRM1, MRPL15, MRPL28, MSC, MSX1, MTFP1, MTIF3, MUC12, MYH11, MYL10, MYO16, MYOCD, MYOD1, MYOM2, N4BP3, NAGS, NALCN, NALF1, NAT16, NAV2, NCAM1, NCAN, NCR2, NCS1, NDNF, NDST3, NELL1, NELL2, NEURL1, NEUROD2, NEUROG1, NEUROG2, NEUROG3, NFATC1, NGB, NGEF, NGFR, NHS, NHSL2, NIPAL4, NKAIN2, NKAIN3, NKX1-2, NKX2-2, NKX2-5, NKX6-2, NLGN4X, NLRP6, NMNAT2, NNMT, NOG, NOL4, NOS1, NOTUM, NPAS1, NPAS3, NPAS4, NPBWR1, NPFFR1, NPPB, NPR1, NPTX1, NPTX2, NPW, NPY, NPY1R, NPY5R, NR1H2, NR2E1, NR2F2, NR3C1, NR5A1, NRG1, NRG3, NRIP3, NRXN2, NT5C2, NTN1, NTNG1, NTNG2, NTRK1, NTRK3, NTSR1, NWD2, NXNL1, NXPH1, OC90, OLIG2, ONECUT1, ONECUT3, OPRD1, OR10G7, OR2V1, OR6B3, OTOP2, OTOP3, OTOR, OTUB1, OXR1, OXTR, PABPC3, PACRGL, PALM2AKAP2, PAM, PAPPA, PARM1, PARP11, PAX2, PAX5, PAX6, PAX7, PCBP3, PCDH10, PCDH19, PCDH7, PCDH8, PCDH9, PCSK2, PCSK5, PDE10A, PDE3A, PDE4A, PDE4B, PDE6B, PDGFRA, PDZRN4, PEAK1, PEX10, PEX5L, PFKP, PGAP4, PGBD5, PHACTR3, PHF24, PHOSPHO1, PHOX2B, PIANP, PIAS3, PID1, PIEZO2, PIK3CD, PIP4K2A, PITX2, PKN2, PLAAT5, PLAG1, PLCG2, PLCL1, PLD5, PLEKHG5, PLEKHG6, PLK5, PLPPR3, PLXDC2, PLXNC1, PLXND1, PMP22, PNCK, PNMA2, PNPLA5, POM121L2, POP4, POTEA, POU2AF2, POU3F1, POU3F2, POU4F1, POU4F3, PPARGC1A, PPFIA2, PPIAL4F, PPIC, PPM1N, PPP1R14C, PPP1R1B, PPP2R2C, PPP2R5C, PPP3CB, PRDM12, PRDM13, PRDM5, PRDM6, PRDM8, PREX1, PRICKLE1, PRKAR2B, PRKCG, PRKCQ, PRKG1, PRKG2, PRMT8, PROK2, PROKR2, PROX1, PRR16, PRR18, PRR35, PRRX1, PRRX2, PRSS12, PRSS56, PRTG, PRTN3, PSD, PSD2, PTCHD1, PTCHD4, PTF1A, PTGDR, PTGER3, PTGR1, PTGS2, PTH1R, PTH2, PTH2R, PTHLH, PTPN5, PTPRD, PTPRO, PTPRR, PTPRT, PTPRZ1, PVALB, PXMP2, PYDC1, PYGO1, QKI, QTMAN, RABAC1, RALYL, RASGRF1, RASGRP2, RASL10A, RASSF3, RAX, RBFOX1, RBP7, RCN1, RCSD1, RELA, RELN, RESP18, RET, RETREG1, RFTN1, RFX4, RGMA, RGMB, RGS6, RHOQ, RIMS1, RIMS2, RING1, RIPPLY2, RNF121, RNF180, RNF217, RNF220, RNF26, RNF39, ROBO1, ROBO2, ROBO3, ROCK1, ROR2, RPL17-C18orf32, RPRM, RPS6KA2, RRAD, RRAGC, RRP15, RSPO1, RSPO2, RSPO3, RSPO4, RTN4RL1, RTN4RL2, RUNX1T1, RUNX2, RXRA, RYR2, RYR3, S1PR1, SACK1B, SALL3, SATB1, SATB2, SCN1B, SCN9A, SCRT1, SEC61G, SELENOV, SEMA3D, SEMA5A, SEMA5B, SEMA6D, SEMA7A, SEZ6, SEZ6L, SFMBT2, SFRP5, SGCD, SGCZ, SH2D3C, SH3GL2, SHANK1, SHC3, SHD, SHISA7, SHISA8, SHISA9, SHISAL1, SHISAL2B, SHOX2, SIGLEC14, SIGLEC6, SIGLEC8, SIGLEC9, SIX3, SKOR1, SLA, SLC12A7, SLC15A1, SLC15A4, SLC16A12, SLC16A7, SLC17A6, SLC17A7, SLC17A9, SLC1A6, SLC22A31, SLC24A4, SLC25A1, SLC30A2, SLC30A3, SLC32A1, SLC34A2, SLC35F1, SLC35F4, SLC35G2, SLC38A2, SLC38A4, SLC47A1, SLC5A8, SLC6A1, SLC6A15, SLC6A20, SLC6A4, SLC7A10, SLC7A14, SLC8A1, SLCO3A1, SLFN11, SLFN12L, SLIT2, SLITRK4, SLITRK5, SMAD1, SMARCD3, SMYD2, SNAPC1, SNCAIP, SORCS2, SORCS3, SORL1, SOX1, SOX11, SOX14, SOX18, SOX2, SOX21, SOX3, SOX5, SOX8, SP8, SPAG6, SPATA18, SPATS1, SPIN4, SPNS2, SPON1, SPPL2B, SPSB4, SPTBN4, SPX, SRD5A2, SRRM3, SSTR2, SSTR5, ST8SIA2, STK39, STK40, STMN2, STOX2, STUM, STX1B, SULF2, SUSD5, SV2C, SVEP1, SYBU, SYN2, SYN3, SYNDIG1, SYNE1, SYNGR2, SYNPR, SYPL2, SYT1, SYT12, SYT14, SYT3, SYT5, SYT6, TACR1, TAFA1, TAFA2, TAL1, TBC1D16, TBX20, TBX21, TBXT, TCERG1L, TCF15, TCF21, TCF24, TCF3, TCF4, TCHH, TDRD10, TENM3, TENM4, TEX9, TFAP2D, TFPI2, TFR2, TGFBR3L, THNSL2, THY1, TIGAR, TIMP3, TIPE3, TLL1, TLR2, TM6SF1, TMEM100, TMEM108, TMEM130, TMEM132B, TMEM132D, TMEM132E, TMEM151B, TMEM163, TMEM178A, TMEM179, TMEM181, TMEM190, TMEM200A, TMEM200B, TMEM200C, TMEM215, TMEM221, TMEM233, TMEM33, TMEM59L, TMEM63C, TMEM74B, TMEM9, TMEM91, TNFRSF11B, TNFSF13B, TNNT1, TNXB, TPBG, TPBGL, TPRA1, TRABD2A, TRABD2B, TRHDE, TRIM58, TRIM67, TRIM71, TRMT9B, TRPC3, TRPC4, TRPS1, TSHZ2, TSHZ3, TSKU, TSLP, TSPAN11, TSPAN8, TTBK1, TTC1, TTC34, TTC9B, TTPA, TUT7, TWIST1, TWIST2, UBE2I, UBE2QL1, UBR1, UNC13A, UNC13C, UNC79, UNCX, UQCRFS1, USP42, UTS2R, VAX1, VCAN, VEGFC, VENTX, VGF, VGLL2, VGLL3, VIPR2, VSTM2A, VSTM2B, VSX2, VWA5A, WDR86, WIPF1, WNT1, WNT10A, WNT11, WNT16, WNT3A, WNT6, WNT7A, WNT9B, WSCD2, XIRP2, YPEL4, ZBED4, ZDHHC22, ZEB1, ZEB2, ZFAND2A, ZFP1, ZFPM2, ZHX2, ZIC1, ZIC2, ZIC3, ZIC4, ZIC5, ZNF215, ZNF24, ZNF423, ZNF469, ZNF507, ZNF516, ZNF521, ZNF536, ZNF707, ZNF711, ZNF716, ZNF718, ZNF804A, ZNF804B, ZNF92, ZXDA
Column: oncotarget-07-81715-s002.xlsx-Sheet1-Unnamed_15
Caption: in abl cell with a median of 4,672 per cell line (Table 1 and **Supplementary Table S1**)

Paper: PMC5348424 (part 2 of 3)
